Paper: PMC9613683
Source: Rummagene, which extracts columns of genes from supplementary tables. Genes are given as human symbols even where the study used another organism, and not in the table's order.

Column: 41467_2022_33882_MOESM4_ESM.xlsx-BioID_enriched_proteins-Gene_names
Caption: previously been shown to associate with several intracellular proteins that co-ordinate cell–cell adhesion, including MUPP-**1**  Supplementary Data 1
Genes (711): TRIP12 SLC4A7 MARK2 KANK2 SORBS1 SNX3 TANC1 PLOD3 DEPDC7 RACK1 TNS3 STIM2 MARCKS RPL9 NCKAP1 AFDN NEDD4 NHERF1 TUBB SF3B3 LIMA1 SMPD3 GOPC STIP1 GORASP2 GSPT1 PDXDC1 TCP1 PLS1 CHMP4B SRPRB FAM91A1 PPFIBP1 CFL1 DGKD ARHGAP1 ITGA6 SMC1A SNTB2 PPP1CA AP3B1 TPD52L2 UBR4 RAB11FIP5 ITPR3 MAPKAP1 TP53BP2 ARHGAP12 ANXA1 CNN3 TCERG1 PLEKHA6 MYO1C GNAS MYH9 CD44 SPAG9 IST1 TOP3B ANO1 ILF3 GIT1 VIPAS39 ARHGAP5 MOSPD2 GOLGB1 PDLIM1 SNX4 EPB41 MPP1 ENO3 SNX17 TRIM28 NOTCH2 ERLIN2 CAV1 SLC38A2 ELOC RAB3GAP1 EEF2 EPB41L1 AP2A2 RPS3 EPN2 SHC1 ARFGAP1 SHTN1 CDC42BPB LSR DHX35 DDX42 DDX21 CLIC1 PKN2 TMOD3 JPT1 AKAP12 U2SURP AGAP1 CYTH2 FAM120A CSRP1 PPFIA1 RAB13 SIPA1L3 SEC23IP TUBA4A CYB5A MSN DYNC1H1 NF2 NCLN TUBA1B PSMC2 KIAA1217 DENND6A FUS ROR1 TSG101 SYTL2 SNAP23 FAT1 CDC42BPG EIF4H ARCN1 MAP4K4 SH2D4A PAICS SEC24A EDC3 RHOG IGF1R ARFGAP2 NISCH CAPZA2 RPL11 EPS8L2 GANAB COG1 MYO18A SH3GL1 PSMC6 HCFC1 ROCK2 RAB6B PRDX6 UBAP2L CAPZA1 PODXL SEC24B SCRIB PTBP3 TAF15 PSMC3 RAB23 PDZD8 HSP90B1 TFRC TBC1D10A OCLN PLXNA1 RPS2 ASAP1 STXBP3 TAOK3 MAGI3 CSDE1 YAP1 G3BP1 EIF4G1 TRAPPC11 HSPA5 SRPRA SLC2A1 SYNRG PPL WASF2 PCNA FRMD4B ITGB4 PCDH1 RASA3 CLTC RPS16 ITSN2 ESYT2 ARHGAP23 DST EXOC4 AFAP1 SEC16A DNAJA1 ACBD3 SBNO1 YKT6 FER NUP155 MAP1B SPTBN1 ABCC3 ITGAV SPECC1 TMTC3 GPRIN1 USP6NL EFHD2 OSBPL7 LMNA STK10 VAPB TJP2 RASSF8 F11R DARS1 HIP1R DTNA ARHGAP35 ABCC1 MAP4 DENND4C PLD1 HGS GPATCH1 EPS15 ATP2A2 DOCK1 AP3M1 SLC29A1 SBF2 KIRREL1 GAPVD1 VAPA EIF4G2 CAPZB ECE1 SLC4A4 RANBP2 KIAA0319L SLC4A8 ITCH INF2 RAI14 FHL2 LASP1 WDR7 SORBS2 CCT8 LPP AP2M1 STX8 DOCK7 XAB2 APPL1 ADD1 RAB11FIP1 NMT1 FERMT1 LRP2 RELCH SLC30A6 PRDX4 PI4K2B GGA1 APBB2 EPHA2 AHSA1 DDX39A KIF5B PPP1CB CAVIN2 SCYL1 VPS33B STX7 SFPQ SYAP1 DBNL GOLGA3 RAB3GAP2 DDX6 ANO6 TACC1 REPS1 SCAMP1 RAB21 EPB41L5 FERMT2 ADD3 PPIP5K2 G6PD STXBP2 BAIAP2 EHBP1 CDV3 PLEKHA7 HECTD1 TLN1 CDC42EP4 PRKCI CCDC88A CSNK1A1 SLC38A1 CLIC4 EGFR NAA10 PDZD11 TBC1D22B CMTR1 FXR1 CTTN FRK CHMP2B TAGLN2 FLOT1 ACTB SLC30A1 PTPRJ AUP1 SNX6 SLC3A2 PSMD3 SERPINH1 MARCKSL1 LRRFIP1 STK3 RAN EZR HYOU1 SF3A1 CD2AP VPS28 SLC1A5 PKP3 PACSIN2 SCYL2 BRCC3 BUB3 OSBPL9 DHCR7 NUP153 KLC1 NAP1L1 ITGB6 WASL RPL7A LIMD1 CDC42BPA NONO GFOD1 CDK17 SNX9 CORO1C IQGAP1 PLEK2 CANX CALD1 DRG2 SEC23B GOLGA4 STAT1 PAK6 EPHA4 SEC23A RAPH1 LAMTOR2 SLC26A2 IK RICTOR SLC12A4 DPYSL3 ARFIP1 ERBIN PTPN13 LNPEP BCAP31 TACC2 SLC7A5 AHNAK2 EXOSC10 BAIAP2L1 TEX2 AP2A1 DLG1 PTPN1 KIF16B GRK2 MAGI1 PATJ RABGAP1 NUDC RAPGEF6 EMD LYPLA2 SEC22B RRAS2 GOSR1 WDR20 S100A10 RPS15A RAB2A TUBB2B ACSL4 PACS1 PDIA3 CCT3 FAF2 PTPN14 GOLGA5 SCAMP3 FAM50A UBXN4 SLC12A2 ABL2 ZFYVE16 ARPC2 USP5 IGBP1 PRKAA1 KIF13B HMGB1 COPA ANKS1A NCK1 MCM4 LIN7C CCT7 PHACTR4 KIAA0930 MAP4K5 STEAP2 ATP7A UGDH STIM1 EFR3A STAT3 RDX PLXNB2 EPS15L1 UNC5B LAMTOR5 CSNK1G3 HSPA8 TPD52 PSMD2 CLCN5 PSD3 LLGL2 SLC6A8 STAM GFPT1 PGRMC2 STOM GIGYF2 AGFG1 MACF1 RCC2 LMNB1 FN1 SF1 PLAA MIOS EFNB2 RER1 PSMC5 ATP1A1 FUBP3 ABCE1 GNL3 FLNC USO1 PPP1R13L PKP2 SNX5 DPYSL2 MYO6 VAMP8 PPME1 STRN3 PTPN12 ACSL3 HDLBP ARFGEF1 AP3S1 TES TRIP11 MINK1 AGAP3 ABI1 CKAP4 ATP13A1 PFKL CNOT12 CGN PKP4 DYNC1LI2 TNFAIP3 ZYX MARK3 LAMTOR1 AHNAK UACA RTN4 MTMR1 JUP CTNNA1 EIF3D MYO1E CYLD MTMR10 RALGAPA2 HMOX2 HNRNPA1 CCDC47 SMC3 VANGL1 CARMIL1 AHCYL1 FRS2 SPART HELLS EIF3F LRBA NDC1 USP24 VCPIP1 NMT2 CTSD VPS45 PAK2 NBEAL1 RASA1 CNOT1 SH3BP4 DDX46 SOAT1 CXADR RALGAPB EFNB1 RAB18 TACSTD2 RELL1 AP3D1 SNAP29 LSG1 DSG2 ACBD5 S100A11 RAB7A RPTOR GJA1 PHLDB1 TGM2 WWC2 MYO1B CUL4B DYNLL1 RAB11FIP2 SHROOM2 PLEKHA5 ABCC5 PALS1 CIP2A EIF3B RALGAPA1 STK38 ITGB1 SNX1 TRAPPC5 PARD3 MPRIP PSMC1 ATP2B1 JAGN1 FKBP15 GCN1 CNN2 KTN1 BIRC6 SLC6A6 SMC4 TM9SF3 PXN PICALM OSBPL3 PRPF3 AMPD2 PTPN21 PAK4 TRIM25 SNX12 PLCB3 YTHDC2 AKAP10 ITGA2 VDAC2 PLEKHG3 MBOAT7 S100A6 PIGU FLNA ARHGEF7 PDLIM7 NCK2 ABR ITGA3 TCEA1 CCDC102A TRAPPC8 PDAP1 HNRNPK FCHO2 TJP1 MTCH2 EIF5 RRBP1 MYOF SERBP1 MAPRE1 NPM1 ZMAT2 AMOTL1 EHD2 SEC24C TMPO FLOT2 OSBPL8 VEZT GBF1 PDLIM5 SACK1B AAK1 LLGL1 USP7 VCP ARHGEF18 TRIOBP MCM2 PEAK1 NECTIN2 FLNB PI4KA CTNND1 TUBB6 ATP6V1A NIBAN1 LUZP1 LBR SLC12A7 IQSEC1 YES1 OSBPL11 GPAA1 RNF121 TMED9 SLK NAA50 HLA-A TOR1AIP1 CASK WIPI1 ITGA5 ILK EPB41L4B TPM1 TBC1D2 CLINT1 MCM7 DNAJC7 DAAM1 PLCH1 CAVIN1 MTDH ABLIM1 UPF1 BICD2 ESYT1 STRAP EPB41L2 DNAJC13 MYL6 CEMIP2 TUBB4B EIF4B AP1M1 RAF1 CLASP2 SLC20A1 ROCK1 GRIPAP1 ZC3HAV1 SCFD1 ARFGEF2 VDAC3 EHD1 SNX2 MYH10 BCR NUMB TXN PA2G4 ERO1A ILF2 NIBAN2 AXL LMO7 NHSL3 WIPI2 ARHGEF40 COL17A1 SPTAN1 COPB1 CTNNB1

Column: 41467_2022_33882_MOESM4_ESM.xlsx-Top100-Gene_names
Caption: previously been shown to associate with several intracellular proteins that co-ordinate cell–cell adhesion, including MUPP-**1**  Supplementary Data 1
Genes (94): SLC12A7 MTDH SCYL1 PARD3 TJP1 TAF15 PDAP1 F11R LAMTOR2 EPB41L5 LSR CDC42EP4 SCAMP1 SCRIB NF2 RAB23 MAGI3 NIBAN2 SNTB2 RTN4 TACSTD2 AHNAK2 DLG1 PRDX4 ITGA3 EFHD2 VAMP8 GJA1 LAMTOR1 PDXDC1 TJP2 HMOX2 BCAP31 PAK2 YAP1 AGFG1 MBOAT7 CEMIP2 GOPC SLC7A5 OCLN SNX9 SNAP23 EPS15L1 ARFIP1 BAIAP2 SPTBN1 PPP1CA ITGB6 PACSIN2 STK10 ARFGAP1 CAV1 CSRP1 TAOK3 ITGA6 ABI1 ITGB1 SNAP29 GPAA1 SLK SLC4A4 CTTN EHD2 SLC6A6 SYAP1 PODXL RELL1 CNOT12 AFDN SEC22B MAPKAP1 YKT6 SH3BP4 CTNND1 MAGI1 LLGL2 JPT1 SLC3A2 SLC38A2 LAMTOR5 CYB5A STIM2 PDZD11 MYO6 GOLGA5 EPB41L4B SLC29A1 CDV3 PAK4 ARHGAP12 VAPA TPD52L2 LPP
